Gene lists read by software from the paper's tables and supplementary files (Rummagene). Names were converted to human gene symbols, whatever the organism studied; row order is not kept.

Genes (22): ATP1A4, BTK, C5, CPB1, FBXW8, FCGR2A, FCGR2C, GLRX3, HLA-C, IRF7, KIR2DS2, L3HYPDH, LRRC7, NLRP10, NR1H3, NUDCD1, OAS3, PTGIS, SHLD2, SLC25A12, SPATA7, TMEM42
Column: 13555_2025_1471_MOESM1_ESM.pdf-67-RIIAD1

Genes (22): ABCB4, ACTR5, ARL14EP, ASRGL1, C4orf33, CD53, FADS2, FHL5, KCNS1, KIAA1143, KRT77, NF1, PHF21B, PRKAR2B, PXMP4, RIC8B, RPP14, SLC35D3, SLC41A1, TCEANC2, USP3, ZBTB25
Column: 13555_2025_1471_MOESM1_ESM.pdf-68-ZNF175

Genes (23): ADAMTS9, ANAPC10, C2orf72, EFHB, ETFDH, EXOC2, FGF13, FTO, GDPD1, HAPLN3, HID1, MGST2, NADK2, NFATC4, PARP9, RTL3, SPATA9, SPON2, TERF1, TIGD7, TMEM106A, TPGS2, VIP
Column: 13555_2025_1471_MOESM1_ESM.pdf-69-SSBP2

Genes (16): ACSL1, C18orf32, CACNA2D2, CAV2, ECM1, EML6, FBXO33, MTMR10, MUC7, NEUROD4, PCOLCE, ROS1, RPL17, SGF29, SHISA6, TMEM120A
Column: 13555_2025_1471_MOESM1_ESM.pdf-70-CRYM

Genes (25): ANKRD34A, BTN2A2, C10orf90, CLDN7, CLYBL, COX7B, DCDC2, DCT, DHRS7, DNAJC19, DPH2, ENPP6, FASTKD5, FBXL13, HLA-B, LYSET, MMP19, MUC1, NDUFA1, NSD3, OPRPN, TNFRSF14, TRMT10C, UBE2V2, WDCP
Column: 13555_2025_1471_MOESM1_ESM.pdf-71-SNORD58B

Genes (25): ACVR2A, ASNSD1, CCNDBP1, CDCA7L, DHODH, DLX5, DNAJC25, GALC, KCNJ5, LEPROT, LST1, MBOAT1, MEF2A, NPIPA1, PARP11, PARP3, PLEKHB1, RBM4, RPL12, SIX4, SYNCRIP, TENT5C, TMOD1, TNNI3K, ZNF333
Column: 13555_2025_1471_MOESM1_ESM.pdf-72-ACVRL1

Genes (21): ADSS1, APOBEC3A, CD19, CD74, CIAO2A, CMPK2, GALNT12, GPR176, IMP3, LILRA4, LIPT1, LY6K, MAML2, NTN1, OTOA, PDE3A, PLSCR1, PNMA8A, POLR2F, SIM1, TMLHE
Column: 13555_2025_1471_MOESM1_ESM.pdf-73-LOC653786

Genes (29): ADA, ADGRE1, ANGPTL6, CD22, CLN5, DCAF12L2, EMX2, FAM184A, FOLR1, FRZB, GOLGA6L6, GPR173, GSTM5, KIAA1586, MACIR, MMAA, NOPCHAP1, NR2E1, NUS1, OXSM, PDE3B, PLEK2, SNX2, STX18, TBC1D8B, TEX9, THEMIS2, TM9SF2, ZSCAN21
Column: 13555_2025_1471_MOESM1_ESM.pdf-74-GOLGA6L22

Genes (26): ACAP1, ATP5IF1, BEND5, CDKN1C, CEP83, CHST11, COL1A2, CSF2, DMAC1, DNMBP, EMB, FAM216A, FDX1, FXR1, GIMAP5, HOXA10, IPMK, MANEAL, NPFFR2, PRG2, RINT1, SGCZ, STAT5A, STX12, TARBP1, VOPP1
Column: 13555_2025_1471_MOESM1_ESM.pdf-75-LOC10050962_0

Genes (18): BOLA3, CCDC178, CD36, CLEC4C, DAAM2, EPB42, GPRASP3, HSD11B1, ITGAD, MAST3, MLXIPL, NCK1, NINJ2, SELP, SEMA6D, SH3BGR, WRN, ZNF345
Column: 13555_2025_1471_MOESM1_ESM.pdf-76-FAM153B

Genes (22): CD38, CHP2, FAM209A, FAM209B, FAM78B, FOXD1, FUBP1, HSPA6, IFI6, IGLL5, MS4A7, MTHFD2L, NTAN1, OR5P3, PLPPR2, SIGLEC9, SLC9B1, SMIM10, ST8SIA1, TNFRSF1B, WDR45B, ZNF260
Column: 13555_2025_1471_MOESM1_ESM.pdf-77-KLHL14

Genes (20): ADCY7, CCDC80, CXCL2, ELK4, IL24, MBNL3, MRPL22, MS4A14, MYD88, PDE4DIP, SLC25A3, SLC4A1AP, SLFN5, SLIRP, SNX10, TTC7B, TXNL1, UBE2L6, ZNF180, ZNF595
Column: 13555_2025_1471_MOESM1_ESM.pdf-78-LOC10099672_4

Genes (24): CDC14C, CDC42, CHAMP1, CIMAP1B, CLEC5A, CREB1, FMO3, FXYD2, GBP1, GCSAM, HOMEZ, HS3ST1, KCNA1, NPHP4, PTPRN, PYGM, RAB39B, RPF1, RTL5, SFRP4, SLC38A6, TNFSF14, TTC32, ZSWIM5
Column: 13555_2025_1471_MOESM1_ESM.pdf-79-RDH5

Genes (18): ARL3, ATP2B2, C1orf87, CKAP2, COX6C, CPPED1, GCH1, H2BC21, ISLR, ITGA8, NPAS4, OAS2, RPL31, SRD5A3, TBC1D8, UGT2A1, UGT2A2, VIM
Column: 13555_2025_1471_MOESM1_ESM.pdf-80-BMPR1A

Genes (21): CACYBP, CAPN13, DDIT3, GPR180, GTSF1, INTS6L, LOC728743, MME, ORC3, PDZRN4, PLIN3, PRSS33, PSMA5, SIGLEC15, SLC26A3, SLITRK4, SPRTN, TICAM2, TMEM263, ZNF441, ZNF775
Column: 13555_2025_1471_MOESM1_ESM.pdf-81-TRAM1L1

Genes (21): ADGRL4, ALDH9A1, CTH, DPPA4, ENPP4, H2AC11, H2AC12, H2AC13, H2AC15, H2AC16, H2AC17, IGH, LRRC37A2, PCED1B, PIP4P2, PRKD1, SLC13A2, SOX2, TTC39B, TXLNB, ZNF100
Column: 13555_2025_1471_MOESM1_ESM.pdf-82-SPIDR

Genes (19): ACADSB, ACY3, ADORA1, LLPH, MFAP3L, MYZAP, PGRMC2, POPDC2, POU3F3, RGL4, SERPINI2, ST8SIA4, SUSD1, TFCP2L1, TSPAN12, USP49, ZCWPW1, ZNF442, ZNF583
Column: 13555_2025_1471_MOESM1_ESM.pdf-83-IGHV4-31

Genes (21): AMPD1, ANGEL2, CISD2, CLSTN1, CYYR1, DNASE1L3, EPHX1, FES, GALNTL5, GPR174, IPO11, KLHL8, LRRC70, LYZ, MOCS1, NEK8, PIP, PITPNC1, PTER, TTYH2, VPS37A
Column: 13555_2025_1471_MOESM1_ESM.pdf-84-MAK16

Genes (19): APBA1, CAPZA3, CARS2, CYS1, FAM153A, KIAA0408, KLHL23, PBX1, PHOSPHO2, PTGDR, RBM28, SPINK6, STK38L, SYCP1, TBX3, TMEM35B, TNFRSF25, VAT1L, ZMYM6
Column: 13555_2025_1471_MOESM1_ESM.pdf-86-IGLV

Genes (27): AFAP1L2, AFDN, ALDH1A2, ARL15, ATAD1, CAPN12, CREB5, CSDC2, DNAJC6, DUSP14, EID2B, FGF5, FRAT2, FYB2, GPRC5D, HSPA2, ISCA1, KRT36, KRT73, MARCO, MREG, MSX2, OPLAH, OVOL1, PCBD1, PDGFRL, SUN3
Column: 13555_2025_1471_MOESM1_ESM.pdf-87-SLC9A1

Genes (30): ATP8A2, BAMBI, BMP2, CPA6, EIF2B5, ENDOU, ENTPD7, FRMPD1, JMY, KRT16, KRT32, KRT33A, KRTAP1-3, KRTAP7-1, LSMEM1, MYPN, ODC1, PPP1R1C, PPP2R1B, PSORS1C2, RMND5A, RNF182, S100A16, S100A3, SHF, SLC1A6, SLC40A1, SLC7A11, SMTNL2, WIPI1
Column: 13555_2025_1471_MOESM1_ESM.pdf-88-PLA2G2F

Genes (33): ARPP21, ATG4B, BCAS1, CALCB, CLDN14, CMYA5, CNTNAP2, CRNN, CSNK1E, ELOVL6, FABP5, GJA3, GMCL1, GMCL2, GOLGA7B, HOMER1, KRT31, KRTAP19-3, KRTAP4-11, KRTAP4-8, KRTAP8-1, LTBP2, PLEKHG1, PROCR, PRSS53, RNF39, SACK1A, SAMD5, SLC27A6, TDG, TNFRSF12A, TRIM9, TUBA1A
Column: 13555_2025_1471_MOESM1_ESM.pdf-89-LEF1

Genes (30): ARL8B, BEST3, BEX4, CAPN14, CDS1, CYFIP2, DLX2, ERVW-1, FCHSD1, FETUB, HHIP, KIF21A, KRT72, KRT74, KRTAP2-3, KRTAP2-4, LRAT, MID1, PADI3, SERPINB13, SLC16A9, SLC45A2, SLC4A1, SLC7A8, TENM2, TMCC2, TMEM134, WNK4, ZNF185, ZPR1
Column: 13555_2025_1471_MOESM1_ESM.pdf-90-LOC10192796_5

Genes (30): ADGRB1, CEMIP, CPLX3, CWH43, EPHA2, FAM178B, GLB1L, KRT33B, KRT86, KRTAP11-1, KRTAP2-1, KRTAP4-3, KRTAP4-4, KRTAP4-5, KRTAP9-3, KRTAP9-9, LY6G6D, LY6G6F, MYCN, NOL12, PADI1, PDLIM7, PLEKHG4B, RMC1, SERPINA1, SERPINA3, SLC38A3, SMCO4, TRIOBP, VGF
Column: 13555_2025_1471_MOESM1_ESM.pdf-91-LOC148709

Genes (24): ANGPTL7, BRAF, CLDN19, CNPY4, CPEB2, DBNL, EIF4EBP1, KIAA1549, KIF5C, KRT34, KRTAP1-1, KRTAP3-1, KRTAP4-12, KRTAP9-4, LYPD6, MDFI, METAP2, MOSPD1, RHCG, RNF19B, S100A2, SLC6A14, SORT1, YOD1
Column: 13555_2025_1471_MOESM1_ESM.pdf-92-SLC16A6

Genes (32): B4GALNT2, CD24, DLX1, DLX4, FAM43A, FBRSL1, FMN1, FOXE1, HEG1, HOXC13, KRT35, KRTAP1-5, KRTAP2-1, KRTAP2-2, KRTAP3-2, KRTAP4-1, KRTAP4-6, KRTAP9-8, LURAP1L, PWWP3B, RFLNB, SPECC1, SPINK13, SPSB4, SUN2, TGM3, TGM6, TRIM10, TRPM6, TUBB2A, TUBB2B, UBE2H
Column: 13555_2025_1471_MOESM1_ESM.pdf-93-KRT6B

Genes (26): ACTN4, ALAD, C7orf33, CPA4, CTXN1, FKBP8, GALNT14, GALNT6, KLHL4, KRT38, KRT6A, KRT6B, KRT6C, KRTAP10-11, KRTAP4-7, MTCL1, NETO2, NYAP1, PARM1, PARP1, PLEKHA7, PPM1H, PTEN, SLC10A4, TEKT2, TRIM16
Column: 13555_2025_1471_MOESM1_ESM.pdf-94-LGR5

Genes (27): BASP1, BEX3, BLNK, BMP8A, CCHCR1, CST1, CYP24A1, DIAPH3, EPYC, GPR137C, KIF18B, KRTAP4-9, KRTAP9-2, KRTAP9-8, MFHAS1, MIF, PEDS1, REN, SHH, SLPI, STARD10, TENT5B, TNIK, UBE2C, UBE2V1, UBE2V2, WNT11
Column: 13555_2025_1471_MOESM1_ESM.pdf-95-PHYHIPL

Genes (25): ACVR1, AFP, BMP7, BNC2, CAMSAP3, CAPN8, CRYBB2, DMRTC1, DMRTC1B, DNASE1L2, EMILIN3, IDS, KRTAP3-3, MARCKSL1, MLLT11, PGBD5, PLAT, SAMD11, SFXN5, SLC7A4, SPINK7, SYTL2, TIMP3, TOB2, ZAR1
Column: 13555_2025_1471_MOESM1_ESM.pdf-96-SYCE1L

Genes (31): AMBN, CACNA1E, CALD1, CCKAR, CNTN6, COL10A1, CST6, CTPS1, CTSB, CYP27B1, DAB2IP, DNAH10, DNAJB6, ELFN1, FBLIM1, FUT1, GABRA1, HPCAL4, HSPA14, KCNK6, LPAR2, MCC, METTL17, MYL6B, PLA2G4A, POLD4, SPACA9, SSTR1, TRPM5, UBFD1, WNT5A
Column: 13555_2025_1471_MOESM1_ESM.pdf-97-KALRN

Genes (29): ABCA4, ABCB6, ASCC2, C12orf75, CFAP251, CLEC2L, CTNNB1, DLX3, DNAH14, DYNLT3, FAHD1, GJA1, H2AX, H2BC11, HUNK, IVL, KLK12, MINDY1, MTURN, MXD1, PHAF1, RELL2, SBF1, SCNN1B, SLC39A10, SOX9, TCF7, TNK2, ZPR1
Column: 13555_2025_1471_MOESM1_ESM.pdf-98-OLFM3

Genes (30): ARL4C, BCR, CA9, CALML3, CCND2, CHN2, COBL, DNAJA4, EFNB1, FBXO42, GABRB2, GP2, IAPP, ILF2, KRT27, LPAR3, NPM3, PTCH2, RNPEP, SCN2B, SLC22A16, SLCO5A1, SMAGP, STMN1, TPM1, TUBA3C, TUBA3D, TUBA4B, UTP14A, ZNF365
Column: 13555_2025_1471_MOESM1_ESM.pdf-99-MIR3917

Genes (24): CAMK2N1, CFAP299, FBXO30, HES4, ILDR2, JMJD7, JUP, KLHDC8A, KRT17, KRT75, KRT85, LAP3, NUF2, PLEKHM1, PRRC2B, PRRG4, RNF25, SWI5, SYTL5, THSD1, TTYH3, TUBB2A, WDR37, YKT6
Column: 13555_2025_1471_MOESM1_ESM.pdf-100-LOC10192941_3

Genes (27): C6orf132, CDH1, CDK2, CDSN, CHAC1, CHCHD7, CNN2, DOK4, EIF1AD, ELF5, HRAS, IGFN1, KDM7A, LONRF2, MAP3K20, NCS1, NELL1, PAQR5, PLXNB1, PPFIBP2, PPM1H, PPP1R2, RDH12, RSPO4, TENM4, TMC6, VTCN1
Column: 13555_2025_1471_MOESM1_ESM.pdf-101-MRC2

Genes (34): ARSF, BICDL2, COPZ1, CRIP2, DACH1, DZIP1, EHD3, EPHB3, GFOD2, GJB5, GSTP1, HHAT, LGALS1, LZTS1, MAP7, METRN, MPZL2, MRPL20, NCK2, PABPN1, POLR2E, RASAL2, RIMS4, S100A1, SLC28A3, SOX4, SPINT2, STOX1, TIAM2, TMEM141, UNC5B, UST, VPS25, ZFTRAF1
Column: 13555_2025_1471_MOESM1_ESM.pdf-102-SELENBP1

Genes (24): ARHGEF10L, BAZ2A, BNIP3, CCDC85C, CFAP57, CHMP1A, CREB5, CYRIA, FGF6, GID8, GMCL1, GNA13, PLCB3, PRICKLE2, SHISA2, SHISA9, SLC24A2, SLC2A11, SLC5A10, SRC, VRK1, XKRX, ZNF608, ZNF618
Column: 13555_2025_1471_MOESM1_ESM.pdf-103-PPIL1

Genes (30): ADGRB2, APOBEC3D, ARHGDIA, BORCS5, CCNB2, CD109, CIMIP2A, CTSV, DMBT1, DYNLL1, FZD8, GJB6, HJURP, JUP, KRT82, KRT83, KRTAP10-12, KRTAP10-7, LMBR1L, LRRC4, NAPA, NEFM, NME1, PRR9, RAB11FIP5, RIMS2, SFN, TECR, TEN1, TEX15
Column: 13555_2025_1471_MOESM1_ESM.pdf-104-SUGCT

Genes (25): AKT1S1, B3GAT1, C2CD4A, COMP, DAPL1, EIF2B2, IL31RA, KDM1A, MARVELD3, MNMIP1, NBPF11, NBPF12, NBPF14, NBPF15, NBPF26, NBPF8, NBPF9, PHACTR1, PKP1, RBP1, ROM1, SP6, TMEM238L, TSN, VASH1
Column: 13555_2025_1471_MOESM1_ESM.pdf-105-NBPF10

Genes (23): ADGRG1, ARID1B, ARSG, BACH2, CELSR2, EVA1A, GJB2, IL18, KLK6, KRT71, METRNL, NCKAP5, NOL9, NR2F6, PCLO, RGS12, SART1, SLC46A1, SSTR2, TFAP2A, TMSB15A, TMSB15B, USP6NL
Column: 13555_2025_1471_MOESM1_ESM.pdf-106-ACSBG2

Genes (22): ADAM7, BAP1, C15orf62, CCDC197, CD82, DEPDC1B, DEPDC7, ENAH, FGF18, HOOK1, KHDRBS2, KIF20A, KPNA6, LAMC2, LCMT1, LOXL1, NCBP2, PANK3, PCYT1B, PSRC1, S100A14, SEC14L2
Column: 13555_2025_1471_MOESM1_ESM.pdf-107-LOC727983

Genes (24): COL8A2, CRLF1, CRYAB, DRAP1, EFR3B, GNB2, KCNK2, MAPKAPK2, P2RY2, PRICKLE1, QSOX1, RANGAP1, RBM46, RHEX, RIMBP2, RNF215, SERTAD3, SLX9, SRRT, TCHH, TGM1, TIAM1, TXNRD1, USP5
Column: 13555_2025_1471_MOESM1_ESM.pdf-108-ROPN1

Genes (29): ABCC1, ATF6B, B3GALNT2, BLACAT1, CCR3, CLIP4, CPA2, CXCR2, DSG3, GRIA3, INO80B, KRT84, LGALS3, PLEKHA2, PMEL, PPARD, PPP3CB, RAB11B, SGK3, SLC3A2, SLC44A1, SLCO4A1, SPTB, ST3GAL4, SYT7, THRAP3, TMC6, TRIM15, YARS1
Column: 13555_2025_1471_MOESM1_ESM.pdf-109-DNAJB2

Genes (30): AP2M1, ATF4, DDA1, DNASE1, DUSP7, EOGT, FLNA, FLRT3, FLYWCH2, FOXN1, GANAB, GCLM, HAS3, HNRNPH2, IFNE, LINGO2, LSM1, MAPK13, MT4, OTUB2, PCYT1A, PSMB6, PSMD13, SLFNL1, SLX4IP, SORL1, TP53INP2, ULBP2, VGLL4, WDR93
Column: 13555_2025_1471_MOESM1_ESM.pdf-110-EPB41L4B

Genes (31): AGO2, AHSG, AP5B1, ARF3, BIRC5, CAPNS2, CHD4, CHRDL2, CLDN17, CNTN4, FAM151A, FAM241B, GRP, HAP1, IER3, IP6K2, KMT5A, LYG2, LYPD6B, MAP4, MARCKS, MLANA, PDCL, PDCL3, SRCAP, SUCO, TNNI1, TSPO, TUBB3, UFC1, VSNL1
Column: 13555_2025_1471_MOESM1_ESM.pdf-111-DSG4

Genes (25): ARHGEF37, BLMH, BNIPL, CDC26, CDC42EP3, COXFA4L2, DLGAP5, FLNB, GFOD1, HHIPL2, IQUB, KRT81, MICAL3, NKAIN3, NOS3, OAZ1, PALLD, PLA2G2E, PPP4C, RASSF9, SLC51B, SLN, SMOC1, TBC1D22B, TM4SF1
Column: 13555_2025_1471_MOESM1_ESM.pdf-112-ZFP42

Genes (27): ACIN1, B9D1, BANF1, BGN, CCDC167, CKAP4, CNGA1, GLMN, HELLS, ID2, LMNB1, LRP6, NBPF1, NBPF10, NBPF11, NBPF14, NBPF15, NBPF19, NBPF26, NSMAF, PIRT, PNP, PPP2R1A, RAN, SEC14L1, SULF2, TNFAIP1
Column: 13555_2025_1471_MOESM1_ESM.pdf-113-TICRR

Genes (27): ARPC4, CASP1, CTSD, EFNB2, EIF3C, EIF5, FAM219B, FGD1, FYCO1, G6PC2, HSPB3, MAP1LC3A, MAP2K3, MICAL2, NOX5, POLN, POM121, POM121C, RAD54L, RTBDN, SLCO3A1, SREBF2, THBS2, TMED9, TRIM29, VDR, ZFAND2B
Column: 13555_2025_1471_MOESM1_ESM.pdf-114-PLK3

Genes (30): ACTB, ACTG1, AP1M2, ARRDC4, ASPG, ATP12A, ATP9A, CCNB1, DGCR2, DUSP5, FGF1, GRB7, KRTAP17-1, LAMTOR1, NACC2, NEK2, NELL2, NKIRAS2, OLFM2, PI4KB, PLCD1, PRELID1, RHOV, RUNDC3A, SKA2, SLC44A2, SLC4A3, TRAPPC8, ZNF747, ZNF768
Column: 13555_2025_1471_MOESM1_ESM.pdf-115-CTNND2

Genes (27): ACP3, ALDOB, ANP32A, AURKA, BAHD1, BPIFC, CHST2, E2F3, ERICH5, FAM3D, FSCN1, HIP1R, HYAL2, KANK1, KCNK10, METTL26, PCDH8, PELI1, PSMB7, RCC1, SACK1G, SPINT1, STON1, SZT2, WFDC1, XXYLT1, ZNF749
Column: 13555_2025_1471_MOESM1_ESM.pdf-116-NUDT18

Genes (27): AMDHD1, ANKRD17, ANXA3, ARHGAP28, ART5, C10orf95, CALHM4, CD164, CLPX, CRABP2, EIF4A1, EPHB2, GLB1L2, IRGQ, KIFC1, KRT25, KRTAP5-9, LGR4, MAP2K7, NAA35, PRSS12, RAD51, SLC35F3, TPX2, TSPYL5, TXN2, ZFHX2
Column: 13555_2025_1471_MOESM1_ESM.pdf-117-LARGE-AS1

Genes (30): AFMID, ARHGEF19, ATP6AP1, BNIPL, C1orf56, C8orf74, CDC25A, CKAP2L, COL8A1, GPR161, HIF1A, HMOX2, IGFBP2, KCNH5, KIF26A, KIF3B, LIPH, MAP3K5, MED8, NSMCE3, OCA2, PATJ, RAB40C, RHBG, RPH3A, SOHLH2, SSBP3, SSX2IP, TCEAL9, TMEM259
Column: 13555_2025_1471_MOESM1_ESM.pdf-118-AC004490_1

Genes (30): AK8, ATXN7L3, B3GNT8, BARX2, BCO2, CAPSL, CCDC124, DBNDD2, DYNC1LI1, EDN2, EXOSC10, FIRRM, H3C3, LAD1, NBPF10, NBPF14, NBPF26, NBPF9, P4HA3, PAQR7, PDGFA, PRRC2A, SHMT2, SMPDL3B, SNRNP40, SPINDOC, SYS1, USP38, ZNF404, ZWINT
Column: 13555_2025_1471_MOESM1_ESM.pdf-119-ZNF687

Genes (29): ADGRL2, BUB1B, CHST6, DNAJC17, EFNA1, EIF4A1, FAM186B, GATA6, GKN2, HOXC8, KCNG2, LCN2, MALRD1, MED9, NAV1, PFN1, PLA2G4D, PLK2, POMC, PRDM1, PRSS22, PTCRA, RASEF, RTKN2, S100P, STOX2, TCEAL7, TRIM11, TRIML2
Column: 13555_2025_1471_MOESM1_ESM.pdf-120-SNTG2

Genes (26): AGRP, ALYREF, ARHGAP1, CAMK1D, CDCA8, CNTROB, CST4, HMGXB4, JPT1, LARP1, LRRC74A, NDUFS8, NSMF, PLXNA2, PXDN, QSOX1, RAPH1, RLN3, SH3BP4, SIRPA, SLC39A2, SSTR3, STX5, TRPV4, TTLL3, ZNF385C
Column: 13555_2025_1471_MOESM1_ESM.pdf-121-FGFR1

Genes (29): ABRACL, ARL2, BPIFB1, CASTOR2, CCNA1, CLIP1, CT47A1, CT47A10, CT47A11, CT47A12, CT47A2, CT47A3, CT47A4, CT47A5, CT47A6, CT47A7, CT47A8, CT47A9, DAB1, ELAC2, ENDOD1, GUCY2C, MGARP, NOC2L, RAI14, SLC39A1, SSTR5, UHRF1, WNT3
Column: 13555_2025_1471_MOESM1_ESM.pdf-122-MIR1306

Genes (20): ATF6B, CALB2, CD2BP2, CEBPE, CHLSN, FOLR3, GPC6, INSYN1, KCTD2, KLHDC3, LRRC15, MYO1B, PDZRN3, PLXNA3, POPDC3, SACK1D, SSNA1, TAF1D, TMEM119, TNXB
Column: 13555_2025_1471_MOESM1_ESM.pdf-123-RP11-_143K11_1

Genes (30): AKR7A3, CALML5, CLIC3, DNAJC7, E4F1, ERVMER34-1, FLCN, FZD3, HGS, HSDL1, KLHL25, LANCL1, LGALS7, LGALS7B, NAT14, NECAB2, PHF5A, PRCC, PRKCZ, PROC, PTCD3, RACGAP1, RC3H1, SLC18A3, SLC39A7, STK24, TDRP, TM2D2, TRIP13, UBE2L3
Column: 13555_2025_1471_MOESM1_ESM.pdf-124-MB

Genes (29): ABCD1, ABHD17B, C6orf47, CBS, CHMP4B, CREB3, CST6, DIRAS2, DNTTIP1, ENSA, FAXC, KCTD11, KLC3, KRTAP5-8, MAGED1, MRPL28, NAGK, NTMT1, S100A10, SART3, SET, SETSIP, SPTBN5, SUPT5H, THRB, TMEM130, YPEL2, ZMPSTE24, ZNF75A
Column: 13555_2025_1471_MOESM1_ESM.pdf-125-RP1-_118J21_25

Genes (27): AGMAT, ARSI, CHPF, CHST5, CST2, DEDD2, DPCD, EGR2, FMNL2, GPR153, HIPK3, IL38, MTLN, NUTF2, NUTF2P4, PYCR1, RAB6A, RAB6D, SAT1, SDC1, SLC34A1, SLC9A2, TH, TLE3, TNPO3, TRPV3, ZSWIM8
Column: 13555_2025_1471_MOESM1_ESM.pdf-126-PCDHAC1

Genes (28): ACTB, EIF6, FAM114A1, FAM186A, GLRA1, KLHL22, KRT40, LBR, LRRC42, PCLAF, PHKA2, PKP3, PMEPA1, PRR14, RAP1GAP2, RMND5B, SH3BP5L, SH3PXD2B, SMARCA4, SORCS2, THRA, TINCR, TJP1, TSNAXIP1, TUBA4A, UBALD2, VAPB, XRCC2
Column: 13555_2025_1471_MOESM1_ESM.pdf-127-ORMDL3

Genes (32): ABLIM1, AMOTL1, BEX2, CBLN2, CFAP47, CHTOP, COA1, CST11, DRG1, DVL1, EZR, FUBP3, HOMER3, ICOSLG, ITPK1, KIF1B, LPCAT3, LRRC8A, MPDU1, MYH14, MYO18A, NECTIN1, NSFL1C, PAEP, PRKCA, PTPN14, PYGL, SPRR1A, STIP1, TCF3, TUBB4B, UCN2
Column: 13555_2025_1471_MOESM1_ESM.pdf-128-FLJ30064

Genes (28): ADAM17, AKAP3, BSND, CD151, CDH13, CPT1C, EFHD1, EIF5, FBXO38, FDXR, FHDC1, FKBPL, GPR87, HADHA, ITGB6, KLHL29, MAD2L2, MYL12B, NBEAL2, SLC39A6, SNPH, SNX14, TOR2A, TPD52L2, ZDHHC21, ZNF431, ZNF593, ZSWIM1
Column: 13555_2025_1471_MOESM1_ESM.pdf-129-DPH3

Genes (26): BAIAP2L1, BTG3, DSC2, EIF3I, GLG1, HM13, HR, HSBP1L1, HSPA4L, LDAF1, LZIC, MAP7D2, MON1B, MT3, NPM2, NUPR1, PDE6B, PSMD3, RAB3B, S1PR5, SLC25A38, ST14, TPST2, VANGL1, WDR6, ZDHHC3
Column: 13555_2025_1471_MOESM1_ESM.pdf-130-LOC284242

Genes (20): AARSD1, ABCB5, ADAM15, ADRA2B, ANAPC1, ARPC4, CKS2, DEXI, DNAJC4, EAF1, FGG, GPATCH4, JOSD2, KCTD10, LAMP1, PLD3, PTGES3L, RBX1, TMPRSS11E, TOP1
Column: 13555_2025_1471_MOESM1_ESM.pdf-131-POLR2C

Genes (23): ALDH4A1, BACE1, CDC37, CNKSR3, CTTN, EP400, FGF3, LZTS2, MICAL2, MUC4, NOTCH1, NUDT16L1, PDE10A, PDIA4, PLEKHA6, PLEKHN1, PRKAG2, PSMG3, RIMS3, SLC27A4, SLC35H1, SLC38A7, ZNF445
Column: 13555_2025_1471_MOESM1_ESM.pdf-132-ZNF667

Genes (23): BCAP31, HES5, ITPR3, IZUMO2, KCNH8, KRTAP13-1, MKS1, MRTO4, PBK, PEG3, POLR1B, PTGFRN, PTMA, RASGEF1B, RMDN2, RNH1, SNRPD3, TIMCC, TMEM250, TRIM54, TRIM6, TTC9, TUBA1C
Column: 13555_2025_1471_MOESM1_ESM.pdf-133-LOC728026

Genes (20): AHNAK, COL11A1, EPN1, H2AC14, LHX2, LMX1B, MEGF8, MZT2B, NDUFA13, NRBP1, NUDT11, RAB8A, SAMD4B, STK17A, TMC7, TSPAN18, TSR2, VPS26B, WASHC1, ZNF426
Column: 13555_2025_1471_MOESM1_ESM.pdf-134-P2RY11

Genes (26): CALHM5, CHRNG, FOSL1, FOXM1, GATC, H3-4, IFFO2, MANF, PCDHGA1, PCDHGA10, PCDHGA11, PCDHGA12, PCDHGA2, PCDHGA3, PCDHGA4, PCDHGA5, PCDHGA6, PCDHGA7, PCDHGA8, PCDHGA9, PCDHGB1, PCDHGB2, SRSF9, STK38, TMEM117, TMEM144
Column: 13555_2025_1471_MOESM1_ESM.pdf-135-UXS1

Genes (29): ABHD2, AP3D1, ARHGAP11A, CCNE1, CDC45, CERK, CFC1B, CNN3, DNAJB1, EIF3A, ESRP1, KCNK7, MGA, MID1IP1, MTX3, NUBPL, PCDHGB5, PCDHGB6, PCDHGB7, PCDHGC3, PCDHGC4, PCDHGC5, PRG3, RP9, RPL39L, RPS19BP1, SERINC5, SOSTDC1, WASHC1
Column: 13555_2025_1471_MOESM1_ESM.pdf-136-PCDHGB4

Genes (30): AGER, ALKBH7, CACNB3, CAP1, CARS1, CELA2A, CELA2B, CEP89, COIL, CRYBG2, DAPK3, DOHH, FKBP2, HDAC1, HEYL, KCTD15, KMT2E, LSM14B, MIER3, MTMR3, MYOM3, OR10H1, ORMDL2, PI4K2A, PIGU, PITHD1, RAD54L2, SPRR4, TMEM184C, VGLL1
Column: 13555_2025_1471_MOESM1_ESM.pdf-137-SCAND1

Genes (31): ARHGAP39, BCL7A, BTBD7, DNAAF1, EFNA5, EXTL2, FAM110A, FAM131A, FHL2, FUNDC1, GAD1, GTPBP1, IRAK1, MYADML2, PELI1, POM121, POU4F1, RAB6A, RNF122, RSPO2, RXFP3, SERTAD1, SINHCAF, SST, SV2C, TMEM167A, TMEM170A, TRIL, UBE2S, UBTF, ZNF511
Column: 13555_2025_1471_MOESM1_ESM.pdf-138-PPFIA1

Genes (30): ATOX1, BDNF, BNC1, C1orf198, CBLN1, CHRNA3, DAZAP1, DMAC2, EGF, ENTPD2, FBXO2, FHIP2B, GP9, HNRNPDL, IL36R, ITPRID2, KATNBL1, MARK3, MED4, NOXO1, PARP6, SLC22A23, SMN1, STAG1, SVOPL, TMEM132A, TMEM160, TMEM204, VCX2, XRCC5
Column: 13555_2025_1471_MOESM1_ESM.pdf-139-CIAPIN1

Genes (28): ALDH8A1, ARF5, ARF6, ATP6V0A1, CAPRIN2, CES2, CLDN1, CREB3L3, DUSP8, FXYD6, GAR1, KIFC3, KRT5, MCHR2, NFIL3, PCDHGA10, PCDHGA11, PCDHGA12, PCDHGA3, PCDHGA5, PCDHGA6, PCDHGC3, RAB18, RSPH1, SEMA4C, SRCAP, TAGLN3, VPS53
Column: 13555_2025_1471_MOESM1_ESM.pdf-140-SENP1

Genes (24): AURKB, GSE1, IL27, MICAL1, MIOS, MRPS10, MYL12B, PCSK1, RAET1E, RCAN1, RGMA, SIPA1L2, SLC30A1, SLC6A8, SLC8A3, SMPD2, SNRNP70, SPMIP5, SREK1IP1, SRRM1, STARD4, WDR53, ZNF273, ZNF479
Column: 13555_2025_1471_MOESM1_ESM.pdf-141-MYL12A

Genes (24): ABI3BP, C19orf53, CRYGD, EBNA1BP2, EMD, GGCT, GOLT1A, GPSM1, HSPA1L, IL17B, KIF23, MAPRE3, MCHR1, MED15, POLR2J, POLR2J2, POLR2J3, SOCS7, SRRM2, TOMM40L, TPRA1, TRAK1, UPK3BL1, ZNF304
Column: 13555_2025_1471_MOESM1_ESM.pdf-142-RPL13AP5

Genes (22): AGL, ARF1, CCT6A, FZD7, ISY1, ITGB5, KCNH4, LENEP, LRRC23, MSANTD1, NHP2, NPFFR1, ORC6, POLR3E, RNF186, STON2, TUBB, XK, YAP1, ZBTB1, ZBTB17, ZDHHC13
Column: 13555_2025_1471_MOESM1_ESM.pdf-143-PFDN2

Genes (26): AADAT, ABI2, CDKN2D, CFAP58, FAT2, FOSL2, GPR157, GTF3C1, HNRNPUL2, MRGBP, MYH10, PAF1, PCDHGA11, PCDHGC3, PCNT, PWWP2B, RRAS2, S100A9, SHARPIN, SNRPB, SPEG, THOP1, UTS2R, WDR77, WIF1, ZNF808
Column: 13555_2025_1471_MOESM1_ESM.pdf-144-FAM98B

Genes (30): BOK, CBX2, CBX6, CDKN1A, CLTB, DYNC1I1, GCN1, H3C11, HMCES, HNRNPAB, MAN1A2, MAST4, MITF, MYO1E, NAB2, NFIX, PCDH19, PLOD2, POLR3G, R3HDM4, RNF149, RPN1, SOHLH2, SUGP2, TBC1D17, TBC1D30, UBE2M, UBE2O, UTP20, ZNF814
Column: 13555_2025_1471_MOESM1_ESM.pdf-145-LINC00925

Genes (29): AGFG2, AMMECR1L, AP1M1, AP2S1, BTC, CASTOR1, CRIPT, DENND11, EDF1, EVX1, FREM2, HK2, HMGN1, KIF2C, MPST, MT1F, PALMD, PTOV1, RNASE3, RPLP0, SNRPA1, SPHK1, SURF2, TMEM79, TOMM22, VPS13B, WNT10B, XPO5, ZNHIT1
Column: 13555_2025_1471_MOESM1_ESM.pdf-146-RNF152

Genes (24): ARPC3, ART3, EIF4G1, EPN2, FBXO16, FLAD1, GLTPD2, INAFM2, LRRC43, LYPD3, MRPS11, NFATC1, NPAS1, PDZD8, POMZP3, PRAMEF10, PRR3, RBM20, RCAN3, SAMD8, TNN, USH1G, ZBTB22, ZNF883
Column: 13555_2025_1471_MOESM1_ESM.pdf-147-EEF1A2

Genes (21): ALPG, CDCA5, DBN1, DIO3, FAM111B, GOLGA6L4, GOLGA6L9, IFRD2, MARK1, MGLL, MTA1, NGB, OGDH, PHLDA3, PPP1R14B, PRDX5, S100A13, SLC66A2, SPRR3, SPTLC3, TRPV6
Column: 13555_2025_1471_MOESM1_ESM.pdf-148-AC007255_8

Genes (25): AGBL2, AQP8, ATG9B, CCT3, CDCA3, CEP55, CITED1, CRYL1, EPS8L1, FURIN, GNL3, JUND, LMNA, MDM2, PA2G4, POMZP3, S1PR3, SEPHS2, SLC25A16, SSH3, THOC3, UBE2R2, UBXN6, UCHL3, ZP3
Column: 13555_2025_1471_MOESM1_ESM.pdf-149-YWHAQ

Genes (25): ADD1, ARV1, ATP6V0D1, BRD2, DEPDC1, E2F1, ETF1, FBLL1, GADD45A, HP1BP3, ILRUN, ITFG2, LSM7, MCUB, MEAK7, NANOS3, NXPH3, PLP2, PRB1, SERPINA7, SPG21, SPRR2B, SRF, TYR, ZNF362
Column: 13555_2025_1471_MOESM1_ESM.pdf-150-MARCH3

Genes (26): ACTL7B, AHNAK2, AKAP11, ATAD3C, C8orf33, CALR, DAAM1, EVA1B, EXT2, F11R, IFTAP, KBTBD12, KHDRBS1, MRPL12, MUCL1, NUP153, PAG1, RBBP8NL, SET, SH2D4A, SLC25A39, SLC35E1, TBC1D16, TCTN3, TMEM9B, TSR3
Column: 13555_2025_1471_MOESM1_ESM.pdf-151-BIRC5

Genes (25): ARFRP1, ASAP3, ATP4B, C8B, CIAO2B, COG8, FAM222B, GIPC1, GTF2F1, HES6, KDM6B, MANSC1, NCAPG, NECTIN2, NPW, RALYL, SGMS2, TACSTD2, TAF7L, TCF7L1, TDRD10, TGS1, WAC, ZBTB8A, ZNF664
Column: 13555_2025_1471_MOESM1_ESM.pdf-152-AUP1

Genes (26): ALX4, CARM1, CHD8, DOC2A, ESYT2, GLO1, GLT1D1, HCFC1R1, HDAC3, IFT43, KLC2, KLHL42, MAP3K4, MEST, MRPL27, MUC15, NCAPD2, POLR2A, SCAND3, SCFD1, SESN2, SLC2A9, SPOCK1, STX6, TTC36, YBX1
Column: 13555_2025_1471_MOESM1_ESM.pdf-153-ROGDI

Genes (20): CELA3B, CHMP4A, CRYBB2, CYB5R2, DPF1, ERI1, HNRNPUL1, KLHL28, KLK5, KPNA2, MEF2D, PCNA, PLB1, PPM1G, PTBP1, SMG7, TM9SF1, TRABD2B, WASHC1, ZER1
Column: 13555_2025_1471_MOESM1_ESM.pdf-154-MIR6859-1

Genes (28): ADAMTS1, AKTIP, APOE, ARHGAP32, CDCA2, CGNL1, COX16, EIF3C, EIF3CL, HMCN1, HOGA1, IWS1, KIAA0930, LIPG, MRPL4, MYO10, NUDT15, RAD23A, REEP2, SACK1B, SEMA4G, SPATA21, SRSF12, TGFB2, TLE1, ZBED6, ZDHHC23, ZPBP2
Column: 13555_2025_1471_MOESM1_ESM.pdf-155-SPCS3

Genes (28): ARPP19, CDK2AP1, CSH1, CSH2, EXOC3L1, KAT8, MTMR12, MYO6, NATD1, NDUFB7, NT5C3B, OMP, PCDHGC3, PCDHGC5, PHF3, PHLDA2, PLEKHA4, PPAN, PSORS1C1, SFTPB, SMARCD2, SPAG11A, SPATA16, SRP19, TEKT5, TXNDC5, UBL4A, ZNF438
Column: 13555_2025_1471_MOESM1_ESM.pdf-156-SRSF8

Genes (29): ADAMTSL4, AP4M1, CDC6, CFL1, DTX3, FBXO17, FDX2, FOXO1, GATD1, GCAT, GUK1, IGF2BP2, INPPL1, KCTD5, LRRC3, LY6H, PHF23, PINX1, PPP6R2, PRR7, PSEN2, RPA4, SDR16C5, SLC5A1, TMEM41A, TMSB4X, TRIM59, ZNF568, ZNF862
Column: 13555_2025_1471_MOESM1_ESM.pdf-157-NIPAL4

Paper: PMC12454715 (part 2 of 2)
